Paper: PMC6831867
Gene lists read by software from the paper's tables and supplementary files (Rummagene). Names were converted to human gene symbols, whatever the organism studied; row order is not kept.

Column: main.nxml--Antioxidants
Caption: Phenotypes of ROS-related gene knockout in mice (**Table 4**)  Phenotypes of representative redox regulatory gene knockout miceAnti-oxidants:SOD1SOD2SOD3CATGPX1PRDX4ROS generators:XORNOX3DUOX2p22phoxNOXO1DUOXAeNOSiNOSnNOSOther ROS regulators:VDAC3UCP3NRF2
Genes (16): GPX1, GPX5, PRDX4, GPX3, GPX8, GPX7, PRDX1, GPX6, PRDX3, PRDX5, GPX2, GSR, PRDX6, CAT, GPX4, PRDX2

Column: main.nxml--ROS_generator
Genes (8): XDH, CYBB, NOX4, MPO, NOS3, NOX5, NOX1, NOX3

Column: main.nxml--Gene
Genes (14): VDAC3, PRDX4, DUOX2, XDH, UCP3, SOD3, NOS1, NOXO1, GPX1, NOS3, NOX3, SOD1, SOD2, CAT

Column: main.nxml--Genotype
Genes (11): SOD3, SOD1, XDH, CAT, VDAC3, NOS1, GPX1, NOS3, UCP3, PRDX4, SOD2
